Paper: PMC10161433
Gene lists read by software from the paper's tables and supplementary files (Rummagene). Names were converted to human gene symbols, whatever the organism studied; row order is not kept.

Column: 12964_2023_1110_MOESM3_ESM.xlsx-Table_1-Table_S2_Thrombosis_associated_gene_list; 12964_2023_1110_MOESM2_ESM.xlsx-Table_1-Supplementary_Table_2_Thrombosis_associated_gene_list
Genes (140): A2M ABAT ADAMTS18 ADRB2 ALOX12 ANO6 ANXA2 ANXA5 APOE APOH ASIC2 BDKRB1 BDKRB2 C1QA C1QB C1QBP C1QC C1QTNF1 C1R C1S C2 C3 C3AR1 C4A C4B C4BPA C4BPB C5 C5AR1 C6 C7 C8A C8B C8G C9 CAV1 CD34 CD36 CD46 CD55 CD59 CFB CFD CFH CFI CLEC4M CPB2 CR1 CR2 DMTN EDN1 ENPP4 F10 F11 F12 F13A1 F13B F2 F2R F2RL1 F3 F5 F7 F8 F9 FAP FBLN1 FCER1G FGA FGB FGG FOXA2 GP1BA GP1BB GP5 GP9 HPSE HRG HS3ST5 KLKB1 KNG1 KRT1 LBH LYN MASP1 MASP2 MBL2 NFE2L2 NOS3 PDGFA PDGFB PDGFRA PLAT PLAU PLAUR PLEK PLG PRCP PRKCA PRKCD PRKCQ PRKG1 PROC PROCR PROS1 PSEN1 PTGER3 S100A9 SCARA5 SELP SERPINA1 SERPINA5 SERPINB2 SERPINC1 SERPIND1 SERPINE1 SERPINE2 SERPINF2 SERPING1 STAB2 STX2 STXBP5 SYK TC2N TEC TENT5A TFPI THBD THBS1 TLR4 TMPRSS6 TSPAN8 TXK UBASH3B USF1 VAV2 VPS33B VTN VWF ZAP70

Column: 12964_2023_1110_MOESM4_ESM.xlsx-Sheet1-Supplementary_Table_3_List_of_129_immunomodulators
Genes (46): ACKR3 CCL1 CCL11 CCL14 CCL16 CCL17 CCL18 CCL20 CCL21 CCL22 CCL25 CCL26 CCL28 CCL3 CCL4 CCL5 CCL8 CCR1 CCR10 CCR2 CCR3 CCR4 CCR5 CCR6 CCR7 CCR8 CCR9 CX3CL1 CX3CR1 CXCL10 CXCL11 CXCL12 CXCL13 CXCL14 CXCL16 CXCL6 CXCL9 CXCR1 CXCR2 CXCR3 CXCR4 CXCR6 PF4 PPBP XCL1 XCL2

Column: 12964_2023_1110_MOESM4_ESM.xlsx-Sheet1-Unnamed_1
Genes (46): CXCL8 IFNL1 IFNL2 IFNL3 IL10 IL10RA IL10RB IL11 IL11RA IL12A IL12B IL12RB1 IL12RB2 IL16 IL17B IL17D IL17RD IL18 IL1A IL1B IL1R1 IL1R2 IL20RA IL20RB IL21 IL21R IL22 IL23A IL24 IL26 IL27 IL27RA IL2RA IL2RB IL2RG IL31RA IL32 IL33 IL34 IL3RA IL4R IL5 IL6 IL6R IL7R IL9R

Column: 12964_2023_1110_MOESM4_ESM.xlsx-Sheet1-Unnamed_2
Genes (8): IFNA1 IFNA5 IFNA8 IFNAR2 IFNB1 IFNE IFNG IFNGR2

Column: 12964_2023_1110_MOESM4_ESM.xlsx-Sheet1-Unnamed_3
Genes (27): ARG1 CSF1 CSF2 CSF2RA CSF2RB CSF3 EGF EGFR EPOR FAS FASLG IDO1 LTA PDGFA PDGFC PDGFD PDGFRA PDGFRB TGFB3 TGFBR1 TGFBR2 TGFBR3 TNF TPO VEGFA VEGFB VEGFC
